Source: Rummagene, which extracts columns of genes from supplementary tables. Genes are given as human symbols even where the study used another organism, and not in the table's order.

Genes (6): CD44 GAPDH LGR5 POU5F1 PROM1 TNFRSF11A
Column: 41419_2024_6806_MOESM1_ESM.docx-3-Name

Paper: PMC11190233
